Paper: PMC12329643
Source: Rummagene, which extracts columns of genes from supplementary tables. Genes are given as human symbols even where the study used another organism, and not in the table's order.

Column: MEC-34-e70032-s001.docx-5-GENE
Genes (27): AP1B1, AQP1, ARV1, ARX, ATG5, CDC45, DPF3, EMILIN2, KATNB1, KIFC3, KLHL13, MYH9, MYO9B, OC90, OTOG, PRICKLE2, QRICH1, RGS6, SEMA5A, SLC35F2, SPHKAP, SPOP, SSH2, TEAD4, TTC13, UFD1, USE1
